Paper: PMC11851833
Gene lists read by software from the paper's tables and supplementary files (Rummagene). Names were converted to human gene symbols, whatever the organism studied; row order is not kept.

Column: biology-14-00124.nxml-Table_1-Gene
Genes (159): ABCA1 ABCA6 ABCB4 ABCC5 ACADVL ACAT1 ACAT2 ACOT2 ACSL1 ACSL3 ACTB ADCY4 ADH5 AGL AKR7A2 ALB ALDH2 ALDH9A1 ANGPTL3 ANPEP AOX1 APLP2 APMAP APOL5 ASS1 B2M C1R C2 C3 C5 CALB2 CALU CAP1 CARNMT1 CCT3 CD44 CES3 CFH COX4I1 COX5A CREBBP CTSD CYC1 CYP11A1 CYP1B1 CYP2A13 CYP2S1 CYP39A1 CYP51A1 DACT2 DES DHCR24 DHCR7 DIDO1 ECHDC2 EHHADH EIF3F ENO1 EPHX1 ERLIN1 F2 FASN FBLIM1 FBN1 FGFR2 FMO3 FN1 FSCN1 GAS2 GBE1 GBP1 GOT1 GOT1L1 GOT2 GPT GRB7 GSN GSTM1 GSTO1 GSTP1 GYS1 HACD3 HADH HBG2 HLA-A HLX HMOX2 HNF1A HSPA2 IDO1 IDO2 IER3IP1 IGFBP4 IGFBP7 IRS2 ITGB1 ITIH4 KALRN KLK2 KRT18 KRT19 KRT8 LAMA1 LDHA LEPR LGALS1 LGALS3 LPP LTBP3 MAOA MEGF8 MET MFGE8 MME MSTN MT-CO2 MT2A MVK NAGLU NONO NPC2 NR1H4 NR1I3 NT5E OAT ONECUT1 PARK7 PCBP1 PCK2 PDGFRB PFKL PGM1 PHLPP1 PLEC PLOD1 PLS3 PMS1 PROX1 PSAT1 PYGL PZP RDH11 RNGTT SCPEP1 SEPTIN9 SLC25A15 SLC27A2 SOX4 SPARC TAGLN TFRC TGM2 THY1 TNR TXN2 UGGT1 UGT1A4 UQCRC1 XPOT
